Paper: PMC12868810
Source: Rummagene, which extracts columns of genes from supplementary tables. Genes are given as human symbols even where the study used another organism, and not in the table's order.

Column: 42003_2025_9484_MOESM4_ESM.xlsx-Sheet1-gene
Genes (354): METRNL AKR1C1 ABCC4 ATL1 HMGN5 ADORA2A BCAS1 PTCH1 VCAN MRAP AOC3 NR1I3 WDR97 IL1RAPL2 PEG10 MUC13 STOX1 CYP2A7 TRIM74 RAB5IF KCNK5 EIF5A2 DUSP5 RIMS3 ASF1A LRRC32 ALPL ANKRD36B ARAP3 ACVR2B RAB27B DLAT NOS2 S100A13 FETUB INHBB RANBP3L MTMR11 IGSF3 SLITRK3 PRUNE2 ADCY1 SERPINB9 RAD51C PRX TAT CHAD CYP7A1 TTC36 FMO5 CPT1B FOS TLE4 ADH1B BBS12 LRRC19 STC2 S1PR1 CPNE7 RWDD2B YBX2 SLC17A3 ASPG AASS UGT2B4 COL18A1 FRAT1 ATP2B4 VEPH1 ZKSCAN3 STX1B PLAGL1 C11orf96 PGLYRP2 RBM24 NEURL1 SLC27A5 ITGB3 SLC13A5 SUCNR1 DOCK11 ANO1 ANXA1 CYP1A1 G6PC1 IFT46 CD109 KCNJ14 DEFB132 TRIM31 TP53I3 ME1 PDGFRB IER3 ILDR2 TMCO6 SLC38A3 CKAP2L GADD45G RPS6KA5 MMP10 PLIN2 IGF1 GCGR MAP2K6 MAP7D2 RTL9 HMCN1 CLDN5 FSTL3 MEX3A FKBP14 SLC16A1 PELI2 ANGPTL4 NR4A2 VNN2 TUBA4B GPT2 ERAP2 ATG2A PCK1 TNFSF14 ASPM PCDH9 ZMYND15 ADAMTS10 ROS1 CRP MICOS10-NBL1 AMIGO2 ALPK2 LMNB1 PCED1B MOB3B EMX1 DBH SLC6A16 MYO1A FERMT1 GALNT15 KRT222 VXN GOLGA8M NME1 SLCO1A2 GPRIN3 TDRD6 NPAS1 SLC23A2 TMEM86B SCGN ZIC4 CYP2A6 FMO1 SLC41A1 USP21 CDC20B IL1RN CD14 PRSS23 GDF7 CYP2B6 GMNC DAZ1 BHMT SLC10A5 FAM228B MGAM ANKRD2 PDK4 IGFBP2 PIK3IP1 MAT2A FAM167A DDTL CBR3 YPEL3 RTP3 TMEM217 OASL CLDN4 SLC51A N4BP3 GK CEACAM19 PCDH20 SIK1 MEP1B CASP1 FGF17 GAS6 FNDC5 C16orf86 KCND3 GNG4 ARL14 SLC37A4 FRMD3 NOCT ALDH3A1 PRKCH GTPBP1 KLHL13 WNT3 ANKRD16 PTPRH CNGA1 HAL MYO3B MORC4 LTBP4 SLC5A11 TSSK3 DCK LRCOL1 RPL17-C18orf32 LMNTD2 PPARGC1A TTC39A PPIL1 RAP1GAP2 PIR AFM SLC5A12 C2CD4A FAM13C NUTM2D MPV17L THSD1 NRXN2 ABCA10 PDE4C CIDEC GSDMB ERCC8 MCM2 AVIL CYP27C1 CC2D2A ADH1C KIF1A ALDH1L1 LTV1 TNFSF10 PLIN1 RTL4 SERPINF2 SAMM50 UGT2A3 MPHOSPH6 GPR88 GCK NTN4 PPM1N NME1-NME2 CNTNAP2 ZC3H12A MYCL NDRG1 CIT ZIC2 SLC25A27 MRC2 FAM151A ABCB11 GNMT PVRIG DYNLT5 DSEL CDS1 ARSD AKT3 BRSK2 PLA2G2A TSPOAP1 LGSN PLGLB2 PLEKHA6 STK17A COQ3 CYP27A1 TAFA5 RGS2 PRAG1 NAGS CPT1A LMBR1L PPP1R3G HSF4 GPR17 CXCL8 TK1 SLC1A2 SREBF1 ABRACL GLS2 TIGAR ANGPTL7 ZFP36 LRRC75A CSAD USP13 CKB PNLIPRP3 JCAD SEMA6C TACSTD2 NEURL2 IGSF10 ZNF646 CP MMRN2 GDF15 GRB7 PPP1R3F C10orf105 HS3ST3A1 MTHFD2L HPR RAB37 GNAZ SPINK1 NUDT13 CIMAP1B LRRC1 CDH23 CBLN3 PRKAR1B ART5 CD44 DNHD1 ABCA9 ETNPPL MCHR1 CLDN14 NPTXR FAM171A2 CLDN15 ANGPTL8 CXCL1 CEBPD SP5 WSCD1 AXL CXCL2 MB CCDC13 FGF1 SLC19A3 CDKN1C CYCS KLF11 C19orf44
